Paper: PMC11822567
Gene lists read by software from the paper's tables and supplementary files (Rummagene). Names were converted to human gene symbols, whatever the organism studied; row order is not kept.

Column: Table_2.XLSX-20_SCFAs-of_C
Genes (5): C2 C5 C6 C3 C4A
